Paper: PMC8578027 (part 1 of 4)
Gene lists read by software from the paper's tables and supplementary files (Rummagene). Names were converted to human gene symbols, whatever the organism studied; row order is not kept.

Column: mmc17.xlsx-Genelist_for_Motif_enrichment-Table_S7_Genelist_for_motif_enrichment
Caption: Supplementary Table S7
Genes (210): ACAP1, ACTA1, ACTR3C, ADCY10, ALDH3A1, ANKRD1, ANKRD24, ANKRD49, ANXA9, ARHGAP23, ASB1, ASCL5, ATF3, B3GNT7, BCL2L11, BEST1, BIRC3, BMP2, BTK, C1orf167, CAB39, CACNB1, CARNS1, CBLN3, CBY3, CCBE1, CCDC12, CCDC177, CCDC39, CCDC81, CCDC9B, CD83, CD8A, CDCA4, CELF3, CEND1, CENPO, CFAP184, CFAP54, CHAMP1, CLDN9, COL21A1, COPZ2, CXCL8, DEGS1, DISP3, DMGDH, DNAAF1, EFCAB12, EFCAB6, EID2B, EIF2S3B, ELAPOR1, EPS8L2, ERVW-1, ETS1, FAM174B, FBLL1, FBXO25, FOXD4, FRMD1, FTO, GABRR2, GADD45G, GALNT9, GCNT4, GNG13, GOLGA7B, GPRASP1, GPT, GRAMD1B, H1-4, H3C12, H3C6, H4C11, H4C12, HAUS2, HMCN2, HNRNPA0, HPX, HSPA12B, IER3, IKZF3, IKZF5, INHBA, INPP5D, ITGA10, ITGAM, ITGB2, JAM2, JRK, JSRP1, JUNB, KCNA3, KCNA7, KCNB1, KRT32, LASP1, LEPROT, LIAT1, LIF, LIPE, LRRIQ3, MADCAM1, MAP1LC3C, MAPRE2, MASP1, MED9, METTL27, MFNG, MGAT5, MIEN1, MPZL1, MRPL36, MTERF1, MYH7B, MYO1A, NAPSA, NECAB1, NECTIN4, NFKB2, NFKBIA, NPIPA2, NPIPA3, NPIPB8, NRSN2, NUAK2, OAS3, PAX5, PCP2, PDP2, PKD1L1, PLK5, POLR2L, POMZP3, PPL, PRR5L, PRSS23, PSCA, PTAFR, PTK6, PTX3, PYGM, QTRT2, RAB18, RAB31, RELB, REPS2, RGS11, RHBDL1, RIMBP3B, ROMO1, RPL29, RPL7L1, RPP14, SACS, SAV1, SEPTIN9, SLC16A6, SLC25A42, SLC34A3, SLC39A1, SLC49A3, SLC5A2, SMIM12, SPCS3, SPSB2, SQOR, SRGAP2C, SSC5D, STAT5A, STX1A, SUOX, TAS2R20, TBC1D25, TBC1D3K, TCF20, TECTA, TFPI2, TGFA, TGFB2, THAP9, TMEM164, TMEM33, TMOD1, TNC, TNFAIP3, TNFRSF9, TOR4A, TSSC4, TSTD1, TTC34, UBE2K, UBR7, UFM1, UFSP1, VWCE, XKR7, YWHAB, ZACN, ZC3H11B, ZDHHC12, ZNF35, ZNF383, ZNF425, ZNF501, ZNF546, ZNF615, ZNF71, ZNF79

Column: mmc17.xlsx-Alt-splicing_CoV2-NSP3-Table_S7_Vast-tools_result_of_CoV2-NSP3
Caption: Supplementary Table S7
Genes (300): A4GALT, AAR2, ABCC6, ABHD16A, ABTB1, ACHE, ACSF2, ACSF3, ADGRA2, ADGRB2, AEN, AGA, AHI1, AK7, AKAP10, AKAP7, ALKBH6, ANKMY1, ANKRD13A, AOPEP, AP1G2, AP4M1, APBB3, ARHGEF25, ARRDC3, ART5, ATAT1, ATL1, ATP11C, ATP13A1, ATXN7L2, AZIN2, BFSP1, BIRC6, BMF, C19orf38, C1QTNF12, C2CD3, C3orf18, CAMK1D, CBX7, CCDC136, CDAN1, CDIN1, CDK10, CDON, CELF2, CEP112, CEP152, CEP290, CFAP44, CHMP4C, CLCN2, CLIP4, CNIH3, COA1, COG2, COL6A1, COLGALT2, CORO6, COX6C, CPSF6, CROCC, CRTC3, CSAD, CSPP1, CUL9, DBF4B, DCAF17, DDX27, DENND1B, DENND2B, DENND4B, DLST, DMPK, DNAAF9, DNAH17, DNAJC22, DNAJC5, DPP7, DPY19L4, DRC3, DRD4, EEIG1, EIF2S2, EMC9, ENDOG, ENO3, ERN1, FAM13B, FANCG, FARP2, FASTKD1, FGFR2, FGFR3, FMNL3, GALE, GALNT7, GANC, GCNT1, GIN1, GLCE, GORAB, GRID2IP, GUSB, GYG2, GZF1, HDAC10, HNRNPAB, HOOK2, HPGD, HTT, IL17RB, IMPDH1, IST1, ITGA7, ITPA, KDM4B, KIAA1191, KPTN, KRABD3, L3HYPDH, L3MBTL1, LENG8, LIAS, LMBR1, LMNTD2, LOXL3, LPIN3, LRRC37A, LYPLA1, MADD, MAGI1, MAMLD1, MAPDA, MAPK15, MARK3, MATCAP1, MBOAT2, MCM3, MFSD8, MIGA1, MINDY3, MLXIPL, MPHOSPH9, MRM1, MRPS18A, MST1, MTMR7, MZF1, N4BP2L2, NAGLU, NAIP, NCOA1, NDUFAF6, NEBL, NEIL1, NEURL4, NPEPL1, NPHP4, NR3C2, NR6A1, NRBP2, NSMAF, NUDT13, NUP54, OBSCN, OFD1, OMA1, OVGP1, P4HA2, PALD1, PARD6A, PBX3, PBX4, PCMTD1, PCOLCE, PCSK7, PDE4DIP, PDIA2, PGAP1, PGAP2, PHF14, PHLDB1, PIGA, PITHD1, PLA2G4B, PLEKHG2, POLD1, POLR2H, POLR3GL, PPP1R21, PRDM10, PRPF40B, PRR14L, PSMC3IP, RAB3IL1, RAPGEF2, RAPH1, RASA4, RBM10, RELCH, REPIN1, RHBDF1, RHBDL1, RHOF, RNF38, ROR1, RPL7A, RPS6KB2, S100A1, SACS, SAT2, SEMA4G, SENP2, SEPTIN6, SF1, SFI1, SGK3, SHC2, SHOX2, SKA3, SLC16A6, SLC25A20, SLC52A2, SLC67A2, SLC71A2, SLIT1, SLTM, SOBP, SPRYD3, SRPX, ST3GAL4, STARD10, STAT2, STK33, SYN2, TAF1, TANC1, TANC2, TBCK, TCEAL9, TCF7, TCTN1, THEMIS2, TMEM14B, TMEM179B, TNS3, TPGS2, TPT1, TRAF7, TRMT13, TSEN2, TTC23, TTC31, TTC33, TTLL7, TUFT1, TULP4, U2SURP, UBAP2, UBE3D, UCHL3, UPF3A, UPRT, UQCC5, URM1, USP19, USP43, VARS1, VEZF1, VILL, VWDE, WDR31, WDR90, WFS1, WIPF3, WNK2, XKR6, ZCCHC10, ZFHX3, ZGRF1, ZNF17, ZNF248, ZNF398, ZNF41, ZNF485, ZNF506, ZNF517, ZNF518A, ZNF521, ZNF644, ZNF684, ZNF761, ZP3, ZSCAN20, ZSCAN32, ZSWIM8, ZYG11A, ZZZ3

Column: mmc17.xlsx-Alt-splicing_CoV1-NSP3-Table_S7_Vast-tools_result_of_CoV1-NSP3
Caption: Supplementary Table S7
Genes (413): A1BG, A4GALT, AASS, ABCA5, ABCA7, ABCC6, ABCD4, ABHD3, ACAP3, ACBD4, ACD, ACHE, ADCY3, ADCY6, ADGRA2, ADGRB1, ADGRB2, ADGRV1, ADNP, AHRR, AKAP10, ALG13, ANAPC16, ANK3, ANKRD13A, ANKRD26, ANKRD34B, AP5S1, APBA3, APOC1, APOLD1, ARHGAP17, ARHGAP18, ARID1B, ASB1, ATAD5, ATG12, ATP8A1, ATXN7L2, AUP1, AXIN1, AZIN2, BABAM2, BRSK1, BTNL9, C5orf24, C8orf33, CACNA2D2, CAMK1D, CAMSAP1, CAPN7, CATSPER2, CBX5, CC2D1B, CCDC15, CCNL1, CEBPZ, CEP112, CEP89, CFAP410, CHIC1, CLASRP, CLCN6, COLGALT2, COX20, CPAP, CPT1B, CRAMP1, CRMP1, CSAG2, CUL9, CYP4V2, D2HGDH, DAXX, DBF4B, DDB2, DENND3, DENND4B, DHX34, DIP2A, DMPK, DMTF1, DNAAF9, DNAH10, DNAJB6, DONSON, DOP1A, DPF1, DPP7, DPY19L3, DRAM2, DRC9, DST, DTX3L, DYNC2H1, EHBP1L1, EIF2B4, ELL3, EML2, ENO3, EP400, ERI3, ERN1, ERO1B, EWSR1, EXOSC9, EYA2, EZH1, FAM120AOS, FAM13B, FAM228B, FANCG, FBF1, FBXO44, FERRY3, FGFR3, FKBP7, FMNL1, FUOM, GALE, GANC, GAS6, GFUS, GGA1, GGT7, GIGYF1, GP1BB, GPN1, HACL1, HAUS5, HCFC2, HERC2, HIVEP1, HLA-F, HNRNPAB, HNRNPD, HNRNPDL, HNRNPH3, HOXA10, HOXB3, HPS4, HSD17B6, HSD17B8, HSPA14, IARS1, IDI1, IFT140, INCA1, INF2, IST1, ITGA2B, ITGA7, ITPA, JADE2, KANSL1L, KDM6A, KHDC4, KHK, KHNYN, KIAA1191, KIF27, KRT18, L3MBTL1, LETMD1, LIN37, LLGL2, LMF2, LPXN, LRCH3, LRRC24, LRRC34, LRRC37A3, LRRFIP1, LTBP4, MAD1L1, MADD, MAEA, MAK16, MAN2C1, MAP3K12, MAP3K4, MAPK8IP3, MAPKAPK3, MARK3, MAST2, MCCC1, MCM3, MECR, METAP1D, METTL22, METTL4, MICAL1, MICB, MPDZ, MRM2, MRPL55, MRPS18A, MTDH, MTERF2, MYO5A, MYT1, NAGLU, NAXD, NBEA, NBPF15, NCBP1, NCOA1, NDUFAF6, NEBL, NEXN, NFATC1, NFATC4, NKD2, NOP58, NOTUM, NPEPL1, NPHP4, NPL, NRIP1, NT5C, NUDT13, OBSCN, OBSL1, ODF2, OPRL1, OSBP2, OSGEPL1, P3H3, P4HA2, PANX1, PARD3, PARD6B, PARG, PARP3, PARPBP, PAXBP1, PBRM1, PBX4, PCMTD1, PCNP, PCOLCE, PDE4DIP, PDIA2, PDK1, PDPN, PHF10, PIGA, PITHD1, PLA2G6, PLAC1, PLAG1, POLB, POLD1, POLG2, POLR2D, PPIE, PPIP5K1, PPIP5K2, PPP1R21, PPP3CB, PRDM10, PRDM5, PRKAG2, PRPF39, PRPSAP2, PRXL2B, PSMC3IP, PSME3IP1, PTBP2, PTPN18, PWP2, RAD51AP1, RAI14, RALGPS1, RAPGEF2, RASGEF1B, RBM10, RBM6, RCC1, RCOR3, RECQL4, RENBP, RFX2, RGS12, RHBDL1, RIBC1, RNF38, RPL10A, RPL35A, RPS3, RPS6KB2, RPTOR, S100A1, SAMD11, SAT2, SCNN1D, SEMA4G, SF1, SFPQ, SGK3, SGSM2, SHC2, SHPRH, SIPA1L2, SKA3, SLC16A6, SLC25A35, SLC25A45, SLC25A51, SLC31A2, SLC35D4, SLC37A4, SLC3A2, SLC46A1, SLC4A5, SLC60A1, SLC7A2, SLC8B1, SLC9A6, SLC9A8, SLF1, SMG5, SMG6, SNW1, SPAG4, SPDYC, SPEF2, SPPL2B, SPRYD3, SRBD1, SRCIN1, SRR, SRSF5, SRSF6, SSNA1, ST3GAL2, ST3GAL6, ST7L, STAG1, STIL, STYX, SUCO, SUPT20H, SYN2, TACC1, TAF1, TANC1, TARBP1, TBC1D23, TBCK, TENT2, TEPSIN, TEX10, THBS3, TJP1, TLN2, TMCC1, TMEM179B, TMEM230, TMEM268, TMEM74B, TMOD1, TMTC1, TOP6BL, TP73, TRAK1, TRIM46, TRIM5, TSC1, TSEN2, TSPAN2, TSPAN4, TTC23, TTC3, TTI2, TTLL3, TXNRD2, UBE2D3, UBLCP1, UFD1, UHRF2, UNC50, URGCP, UTP23, VAPB, VCPKMT, VPS13B, WAC, WDFY3, WRNIP1, YJEFN3, YJU2B, YWHAZ, ZBED5, ZDHHC23, ZEB2, ZFAND6, ZIK1, ZNF140, ZNF177, ZNF205, ZNF224, ZNF318, ZNF354B, ZNF517, ZNF738, ZNF761, ZNF821, ZP3, ZSCAN16, ZSCAN20, ZSWIM5, ZYG11A

Column: mmc12.xlsx-Genelist_of_xFlagIP-Table_S2_GO_interactor-list_of_Flag-xlink
Caption: Supplementary Table S2
Genes (62): ACAD9, C1QBP, CHDH, COQ3, COQ5, COQ6, COQ7, COQ9, CPT2, DDX28, DHX30, ECI1, FAHD1, FECH, GFM1, GRSF1, IDH2, IPO7, L2HGDH, LETM1, LRPPRC, MCAT, MRPL13, MRPL15, MRPL16, MRPL2, MRPL23, MRPL24, MRPL27, MRPL28, MRPL3, MRPL37, MRPL39, MRPL4, MRPL43, MRPL46, MRPL50, MRPL51, MRPS17, MRPS18B, MRPS2, MRPS22, MRPS26, MRPS28, MRPS31, MRPS35, MRPS7, NAP1L1, NAP1L4, NDUFAF7, NDUFS2, NIPSNAP1, PEX19, PTCD3, PYURF, STK38, STMN2, TAMM41, TIMM44, TRAP1, UQCC2, VARS2

Column: mmc12.xlsx-Genelist_of_xFlagIP-GO_interactor-list_of_Flag-xlink_1
Caption: Supplementary Table S2
Genes (14): EIF4B, IPO8, ISCU, IVNS1ABP, LARS2, MTHFD1L, PPM1B, PRMT5, PRPF31, RCN2, SLC27A4, SPIN1, STK38L, WDR77

Column: mmc12.xlsx-Genelist_of_xFlagIP-GO_interactor-list_of_Flag-xlink_3
Caption: Supplementary Table S2
Genes (42): EMC3, EMC7, ERLIN2, FMR1, FXR1, FXR2, GIGYF2, JAK1, KTN1, MIA3, MMGT1, PDCL, PWP1, RCHY1, RNF5, RPL10A, RPL13, RPL13A, RPL14, RPL15, RPL17, RPL18, RPL18A, RPL19, RPL21, RPL26, RPL27, RPL27A, RPL28, RPL3, RPL34, RPL35, RPL36, RPL4, RPL6, RPL7, RPL7A, RPL8, RRBP1, SSR1, TMEM43, UFL1

Column: mmc13.xlsx-EGFP-CoV1-NSP3-Table_S3_EGFP-IP_result_of_CoV1-NSP3-CS
Caption: Supplementary Table S3
Genes (1179): AAAS, AAMP, ABCD3, ABCF1, ABHD12, ABHD18, ABRAXAS2, ABT1, ACIN1, ACLY, ACSL3, ACTB, ACTL6A, ADAR, AFG3L2, AGK, AHCY, AIMP1, AIP, AKAP17A, AKAP8, AKAP8L, ALDH18A1, ALDH7A1, ALDOA, ALG1, ALYREF, AMFR, AMMECR1, ANAPC10, ANLN, ANXA2, AP3D1, ARFGEF2, ARG1, ARGLU1, ARHGEF2, ARMCX3, ARPC3, ATAD3A, ATAD3B, ATM, ATOX1, ATP1A1, ATP2A2, ATP5F1A, ATP5F1B, ATP5F1C, ATP5MF-PTCD1, ATP5MG, ATP5MK, ATP5PB, ATP5PD, ATP5PF, ATP5PO, ATR, ATXN2L, AURKA, AURKB, AZGP1, B3GAT3, B4GAT1, BAG2, BAG6, BAZ1B, BCLAF1, BLMH, BMS1, BOLA1, BOLA2, BOP1, BPNT1, BRD9, BRI3, BRIX1, BUB3, BUD23, BUD31, BYSL, C18orf21, C19orf25, C19orf53, C1QBP, C1orf35, C8orf33, C8orf82, CACTIN, CACYBP, CAD, CALML5, CAMSAP3, CAND1, CANX, CAPZA1, CAPZB, CARM1, CARS1, CASP14, CAT, CBS, CBX3, CBX4, CBX6, CBX8, CC2D1A, CCDC124, CCDC137, CCDC59, CCDC8, CCDC86, CCNB1, CCP110, CCT2, CCT4, CCT5, CCT6A, CCT7, CCT8, CD2BP2, CDC20, CDC42, CDC42EP1, CDC5L, CDC6, CDC7, CDC73, CDK1, CDK11B, CDK12, CDKAL1, CDKN2AIP, CENATAC, CEP170, CFAP97, CFL1, CHCHD1, CHD1, CHEK1, CHERP, CHMP1A, CHP1, CHTOP, CIAPIN1, CIP2A, CIRSR, CKAP2, CKAP4, CKB, CLCC1, CLGN, CLK1, CLK3, CLTA, CLTC, CMC4, CNIH4, CNN2, CNN3, COA5, COPA, COPB2, COX17, COXFA4, CPNE3, CPSF1, CPSF2, CPSF3, CPSF4, CPSF6, CPSF7, CPT1A, CRIPT, CRKL, CSDE1, CSE1L, CSK, CSNK1E, CSNK2A1, CSRP2, CSTB, CSTF1, CSTF3, CTBP2, CTNND1, CTPS1, CTTN, CUL4B, CWC22, CWC25, CWF19L2, CYC1, CYFIP1, DAP3, DARS1, DAZAP2, DCAF13, DCAF7, DCAF8, DCD, DCTPP1, DCUN1D5, DDB1, DDX1, DDX17, DDX18, DDX21, DDX23, DDX39B, DDX3X, DDX41, DDX46, DDX49, DDX5, DDX52, DDX54, DDX56, DECR2, DEFA1, DEK, DENR, DERL2, DFFA, DHCR7, DHRS7B, DHX15, DHX30, DHX35, DHX36, DHX37, DHX8, DHX9, DIPK1B, DIPK2A, DKC1, DNAAF5, DNAJA1, DNAJA2, DNAJA3, DNAJB6, DNAJC10, DNAJC11, DNAJC7, DNAJC9, DNTTIP2, DOCK7, DPM1, DRG1, DSC1, DSG1, DSP, DSTN, DUSP11, DUT, DYNC2I1, DYNLL1, DYNLRB1, ECPAS, ECT2, EDF1, EEF1A1, EEF1D, EEF1G, EEF2, EFTUD2, EI24, EIF1AX, EIF2S3, EIF3D, EIF3E, EIF3G, EIF4A1, EIF4A3, EIF5A, EIF5B, EIF6, ELAVL1, ELOA, ELOB, ELOC, ELOF1, EMD, ENKD1, ENO1, ENY2, EPB41L5, EPM2A, EPRS1, ERH, ERLIN2, ERP44, ESF1, ESS2, ESYT1, EXOSC3, EXOSC6, EXOSC9, FABP5, FAF2, FAM120A, FAM133B, FAM161A, FAM32A, FAM8A1, FANCD2, FANCI, FAR1, FARSA, FARSB, FASN, FAU, FBL, FBXO22, FCF1, FIP1L1, FKBP8, FN3KRP, FOXF2, FRG1, FSAF1, FUBP3, FUS, FXR1, FXR2, FYTTD1, GADD45GIP1, GAPDH, GART, GATA6, GCLM, GCN1, GET3, GGCT, GGH, GIGYF2, GLUD1, GLYR1, GMDS, GMPS, GNAS, GNB1L, GNL3, GNL3L, GOLGA4, GPAA1, GPAT4, GPATCH1, GPATCH4, GPRASP2, GRWD1, GSK3B, GSPT1, GSTM3, GSTP1, GTF2B, GTF2F1, GTF2H2C, GTF2I, GTF3C1, GTF3C2, GTF3C4, GTF3C5, GTPBP4, GTPBP6, GTSE1, H1-0, H1-10, H1-2, H1-3, H1-4, H2AC11, H2AC6, H2AZ2, H2BC13, H2BC3, H3C15, H4C1, HACD3, HADHA, HADHB, HAX1, HCCS, HCFC1, HDAC6, HDGF, HEATR3, HELLS, HMGA1, HMGB1, HMGB2, HMGCR, HMGN1, HMGN2, HMGN4, HMMR, HMOX2, HNRNPA1, HNRNPA2B1, HNRNPA3, HNRNPAB, HNRNPC, HNRNPD, HNRNPF, HNRNPH1, HNRNPH2, HNRNPH3, HNRNPK, HNRNPL, HNRNPR, HNRNPU, HNRNPUL1, HOXA5, HOXB9, HPF1, HPRT1, HSD17B10, HSD17B11, HSD17B12, HSD17B4, HSDL2, HSP90AA1, HSP90AB1, HSPA1A, HSPA5, HSPA8, HSPA9, HSPD1, HSPE1, HSPH1, HUWE1, IARS1, IBA57, IDH3B, IGF2BP1, IGL, IK, ILF2, ILF3, ILKAP, IMP3, IMP4, IMPDH2, INO80B, IPO4, IPO5, IPO8, IPO9, IQCB1, IQGAP1, IRAK1, IRS4, JRK, JUP, KARS1, KCTD3, KCTD6, KHDRBS1, KHSRP, KIF22, KIF2A, KIF2C, KIFC1, KLHDC4, KLHDC8B, KNOP1, KPLCE, KPNA2, KPNB1, KPRP, KRCC1, LANCL1, LANCL2, LARP1, LARS1, LBR, LDHA, LETM1, LETMD1, LGALS3BP, LMAN1, LMNB1, LPCAT1, LRPPRC, LRRC40, LRRC47, LRRC59, LSG1, LSM12, LTN1, LTV1, LUC7L, LUC7L2, LUC7L3, LYAR, LYPLA2, MACO1, MACROH2A1, MACROH2A2, MAGED1, MAGOHB, MAP4, MAP7, MAP7D1, MAP7D2, MAP7D3, MAP9, MAPK1, MAT2A, MATR3, MAZ, MCCC2, MCM10, MCM3, MCM5, MCMBP, MCTS1, MDK, MDN1, MED19, MELK, MEPCE, METTL2B, MFAP1, MGAT2, MICAL1, MIF, MKRN1, MKRN2, MLST8, MMGT1, MOGS, MORF4L1, MORF4L2, MPG, MRFAP1, MRPL11, MRPL15, MRPL21, MRPL34, MRPL4, MRPL48, MRPL51, MRPL55, MRPL57, MRPS11, MRPS14, MRPS17, MRPS22, MRPS26, MRPS27, MRPS31, MRPS34, MRPS5, MRPS7, MSH2, MTOR, MTPN, MTREX, MTRFR, MVB12A, MYBBP1A, MYD88, MYH10, MYH9, MYL6, MYO6, NAA10, NACA, NAF1, NAP1L1, NAP1L4, NAT10, NCCRP1, NCOA5, NCOR1, NDC1, NDUFA5, NDUFAF4, NDUFB10, NDUFB4, NDUFB7, NDUFS3, NEDD8, NEK1, NET1, NFX1, NHP2, NIFK, NKAP, NKAPD1, NKRF, NME2, NOB1, NOC4L, NOL10, NOL12, NOL7, NOLC1, NOM1, NONO, NOP14, NOP2, NOP56, NOP9, NOSIP, NPLOC4, NPM1, NSA2, NSRP1, NSUN2, NT5DC2, NTPCR, NUCLEOLIN, NUDC, NUDT16L1, NUDT21, NUFIP1, NUFIP2, NUMA1, NUMB, NUP153, NUP155, NUSAP1, OPA1, P4HB, PABPC1, PABPC4, PABPC4L, PAICS, PALLD, PAM16, PARK7, PARP1, PARS2, PATZ1, PAX6, PCBP1, PCBP2, PCMT1, PCYT1A, PDCD2L, PDE12, PDIA3, PEF1, PEG3, PES1, PEX11B, PEX16, PFAS, PFN2, PGAM5, PGLS, PHB1, PHB2, PHF3, PHF6, PHF8, PHGDH, PIGK, PIGS, PINX1, PKM, PKN3, PKP1, PKP2, PLEKHA7, PLK1, PLPBP, PLRG1, PLS3, PLSCR1, PML, PNISR, PNN, PNO1, PNPLA6, POF1B, POLDIP2, POLR1D, POLR1F, POLRMT, POM121C, POP1, PPFIA1, PPIA, PPIB, PPIG, PPIH, PPIL2, PPIL4, PPM1G, PPP1CA, PPP1CC, PPP2CA, PPP2R1A, PPP2R2A, PQBP1, PRC1, PRDX1, PRDX2, PRDX4, PRDX6, PREB, PRKDC, PRMT1, PRMT5, PROSER2, PRP4K, PRPF19, PRPF3, PRPF31, PRPF38A, PRPF38B, PRPF4, PRPF40A, PRPF6, PRPF8, PRRC2A, PRRC2B, PRRC2C, PSIP1, PSMA2, PSMA6, PSMA7, PSMB1, PSMB2, PSMB4, PSMB5, PSMB6, PSMC1, PSMC2, PSMC3, PSMC4, PSMC5, PSMC6, PSMD1, PSMD11, PSMD2, PSMD3, PSMD7, PSME3, PSME3IP1, PSMG1, PTBP1, PTBP3, PTDSS1, PTGES3, PTPMT1, PTPN11, PUF60, PUM1, RAB5C, RABL6, RACK1, RAE1, RAN, RANBP1, RARS1, RAVER2, RBBP4, RBBP6, RBBP7, RBFA, RBIS, RBM14, RBM15, RBM15B, RBM17, RBM22, RBM25, RBM27, RBM28, RBM39, RBM42, RBM6, RBMX, RBMX2, RBX1, RCC1, RCC2, RCHY1, RCL1, RCN2, RECQL4, REEP5, RER1, RFC1, RFC2, RFC3, RHBDD3, RIBC2, RIF1, RIOK1, RIOX2, RITA1, RNF114, RNF126, RNF138, RNF169, RNF5, RNH1, RNMT, RNPEP, RNPS1, RP9, RPL10, RPL10A, RPL11, RPL12, RPL13, RPL13A, RPL14, RPL15, RPL17, RPL18, RPL18A, RPL19, RPL21, RPL22, RPL22L1, RPL23, RPL23A, RPL24, RPL26, RPL27, RPL27A, RPL28, RPL29, RPL3, RPL30, RPL31, RPL32, RPL34, RPL35, RPL35A, RPL36, RPL36AL, RPL37A, RPL38, RPL39, RPL4, RPL5, RPL6, RPL7, RPL7A, RPL8, RPL9, RPLP0, RPLP1, RPLP2, RPN1, RPP25L, RPP38, RPS10, RPS11, RPS12, RPS13, RPS14, RPS15, RPS15A, RPS16, RPS17, RPS18, RPS19, RPS19BP1, RPS2, RPS20, RPS23, RPS24, RPS25, RPS26, RPS27, RPS27A, RPS28, RPS29, RPS3, RPS3A, RPS4X, RPS5, RPS6, RPS7, RPS8, RPS9, RPUSD3, RRBP1, RRP1, RRP12, RRP1B, RRP36, RRP7A, RSBN1L, RSL1D1, RSRC1, RSRC2, RTCB, RTF2, RTKN, RTN3, RUVBL1, RUVBL2, RWDD2B, S100A9, SACK1H, SAFB, SAFB2, SAP30BP, SARNP, SART1, SBSN, SCD, SCO2, SDE2, SDHA, SEC13, SEC16A, SEC22B, SEC24C, SEC61A1, SEC61B, SEL1L, SELENOS, SENP2, SEPTIN4, SERBP1, SERPINB12, SF1, SF3A1, SF3A3, SF3B1, SF3B2, SF3B3, SF3B5, SFPQ, SFSWAP, SFXN4, SGPL1, SH3GL1, SIAH1, SIGMAR1, SIRT5, SIRT7, SKP1, SLC16A1, SLC25A1, SLC25A11, SLC25A13, SLC25A17, SLC25A22, SLC25A3, SLC25A33, SLC25A4, SLC25A5, SLC25A6, SLC27A4, SLC30A9, SLC35E1, SLC39A10, SLC39A14, SLC3A2, SLC7A5, SLF2, SLTM, SLU7, SLX9, SMAP1, SMARCA5, SMC2, SMC4, SMN1, SMNDC1, SMU1, SNIP1, SNRNP200, SNRNP27, SNRNP40, SNRNP70, SNRPA1, SNRPB, SNRPD2, SNRPD3, SNRPE, SNW1, SNX4, SON, SPINDOC, SPTLC1, SPTY2D1, SQSTM1, SRBD1, SREK1IP1, SRP14, SRP68, SRP9, SRPK1, SRPRB, SRRM1, SRRM2, SRSF1, SRSF10, SRSF11, SRSF3, SRSF6, SRSF7, SSR4, SSRP1, STAU1, STEEP1, STRAP, STUB1, SUB1, SUGP2, SUN2, SUPT16H, SURF4, SYMPK, TAF10, TAF15, TAF2, TAF6L, TAF8, TAGLN2, TARBP1, TARDBP, TARS2, TBL2, TCAF1, TCEAL4, TCEAL8, TCEANC2, TCF20, TCF25, TCP1, TECR, TELO2, TFAM, TFB2M, TFG, TGM3, THADA, THAP11, THEM6, THOC2, THOC3, THRAP3, TIMM13, TIMM23, TIMM29, TIMM50, TK1, TM9SF3, TMA16, TMA7, TMCO1, TMED10, TMED3, TMEM165, TMEM201, TMEM33, TMEM43, TMPO, TNPO1, TNRC6A, TOLLIP, TOP1, TOP2A, TOP2B, TPI1, TPR, TPX2, TRA2B, TRAFD1, TRAM1, TRIM25, TRIM28, TRIM32, TRIM65, TRIP12, TRIP6, TRIR, TRMT10C, TRMT112, TRMT1L, TSG101, TSNARE1, TSPYL1, TSR1, TTI1, TUBA1B, TUBA1C, TUBB, TUBB2B, TUBB4A, TUBB4B, TUBB6, TUBB8, TUBGCP4, TUFM, TUT4, TXLNA, TXLNG, TXN, TYK2, U2AF1, U2AF2, U2SURP, UBA1, UBAC2, UBAP2L, UBE3C, UBL4A, UBR5, UBTF, UBXN1, UCHL1, UFD1, UPF3B, UQCRH, USF2, USP42, USP7, USP9X, UTP11, UTP14A, UTP15, UTP20, UTP4, UVSSA, VBP1, VCP, VDAC1, VDAC2, VEZF1, VIM, VRK3, WDCP, WDR33, WDR45B, WFS1, XPO1, XPO5, XPO7, XPOT, XRCC6, XRN2, YBX1, YEATS4, YLPM1, YME1L1, YRDC, YTHDF1, YTHDF2, YWHAE, YWHAQ, YY1, ZBTB21, ZC3H11A, ZC3H13, ZC3H15, ZC3H4, ZC3HAV1, ZC3HAV1L, ZCCHC17, ZFC3H1, ZFPL1, ZFR, ZGPAT, ZNF146, ZNF207, ZNF24, ZNF281, ZNF326, ZNF503, ZNF593, ZNF638, ZNF664, ZNF696, ZNF706, ZNF740, ZNF768, ZNF771

Column: mmc13.xlsx-EGFP-CoV1-NSP3-GFPIP_result_of_CoV1-NSP3-CS
Caption: Supplementary Table S3
Genes (933): AAAS, AAMP, ABCD3, ABCF1, ABHD12, ABHD18, ABRAXAS2, ABT1, ACSL3, ADAR, AFG3L2, AHCY, AIMP1, AIP, AKAP8L, ALDH18A1, ALDH7A1, ALG1, ALYREF, AMMECR1, ANLN, AP3D1, ARFGEF2, ARG1, ARHGEF2, ARL6IP4, ARMCX3, ARPC3, ATAD3A, ATOX1, ATP1A1, ATP2A2, ATP5F1C, ATP5MG, ATP5MK, ATP5PD, ATP5PF, ATP5PO, ATR, ATXN2L, AURKA, AURKB, AZGP1, BAG2, BAZ1B, BCLAF1, BLMH, BMS1, BOLA1, BOP1, BRD9, BRI3, BUB3, BUD23, BUD31, BYSL, C18orf21, C19orf25, C19orf53, C1QBP, C1orf35, C8orf33, C8orf82, CACTIN, CACYBP, CAD, CALML5, CAND1, CANX, CAPZA1, CAPZB, CARM1, CARS1, CASP14, CAT, CBX3, CBX4, CBX6, CBX8, CC2D1A, CCDC137, CCDC59, CCDC8, CCDC86, CCT4, CCT6A, CCT7, CCT8, CD2BP2, CDC20, CDC42EP1, CDC5L, CDC6, CDC7, CDC73, CDK12, CDKAL1, CDKN2AIP, CENATAC, CEP170, CFAP97, CHCHD1, CHD1, CHEK1, CHERP, CHMP1A, CHTOP, CIAPIN1, CIP2A, CKAP2, CKAP4, CLCC1, CLGN, CLK1, CLK3, CLTA, CLTC, CMC4, CNIH4, CNN2, CNN3, COA5, COPA, COPB2, COX17, COXFA4, CPNE3, CPSF1, CPSF2, CPSF3, CPSF4, CPSF6, CPSF7, CPT1A, CRIPT, CRKL, CSE1L, CSK, CSRP2, CSTB, CSTF1, CSTF3, CTBP2, CTPS1, CTTN, CUL4B, CWC22, CWC25, CWF19L2, CYC1, CYFIP1, DAP3, DARS1, DAZAP2, DCAF13, DCAF7, DCAF8, DCD, DCTPP1, DCUN1D5, DDB1, DDX1, DDX17, DDX18, DDX21, DDX23, DDX41, DDX46, DDX49, DDX52, DDX54, DDX56, DECR2, DEK, DENR, DERL2, DFFA, DHCR7, DHRS7B, DHX15, DHX30, DHX35, DHX36, DHX37, DHX8, DHX9, DIPK1B, DIPK2A, DKC1, DNAAF5, DNAJA1, DNAJA2, DNAJA3, DNAJB6, DNAJC10, DNAJC11, DNAJC7, DNTTIP2, DOCK7, DPM1, DRG1, DSC1, DSG1, DUSP11, DUT, ECT2, EDF1, EEF1D, EEF1G, EEF2, EI24, EIF3D, EIF3E, EIF3G, EIF5B, EIF6, ELAVL1, ELOA, ELOB, ELOC, ELOF1, EMD, ENKD1, ENO1, ENY2, EPB41L4B, EPB41L5, EPM2A, EPRS1, ERH, ERLIN2, ERP44, ESF1, ESS2, EXOSC6, EXOSC9, FABP5, FAF2, FAM120A, FAM161A, FAM32A, FAM8A1, FANCD2, FANCI, FAR1, FARSB, FASN, FAU, FBL, FBXO22, FIP1L1, FKBP8, FMR1, FN3KRP, FRG1, FSAF1, FUS, FXR1, FXR2, FYTTD1, GADD45GIP1, GART, GATA6, GCLM, GET3, GGH, GMDS, GMPS, GNB1L, GNL3, GNL3L, GOLGA4, GPAA1, GPATCH1, GPATCH4, GPRASP2, GSK3B, GSPT1, GSTM3, GTF2B, GTF2F1, GTF2I, GTF3C2, GTF3C4, GTF3C5, GTPBP4, GTPBP6, GTSE1, H1-0, H1-10, H1-2, H1-3, H1-4, HACD3, HADHA, HADHB, HAX1, HCFC1, HDGF, HEATR1, HEATR3, HELLS, HMGA1, HMGB2, HMGCR, HMGN1, HMGN2, HMGN4, HMMR, HMOX2, HNRNPAB, HNRNPH1, HNRNPH2, HNRNPL, HOXA5, HOXB9, HPF1, HPRT1, HSD17B10, HSD17B11, HSD17B12, HSD17B4, HSDL2, HSP90AB1, HSPD1, HSPH1, HUWE1, IBA57, IDH3B, IGF2BP1, ILF2, ILF3, IMP3, IMP4, IMPDH2, IPO4, IPO8, IPO9, IQCB1, IRAK1, IRS4, JUP, KARS1, KCTD3, KCTD6, KHDRBS1, KHSRP, KIF22, KIF2A, KIF2C, KIFC1, KLHDC8B, KNOP1, KPLCE, KPNA2, KPNB1, KPRP, LANCL1, LANCL2, LARP1, LARS1, LBR, LETM1, LETMD1, LGALS3BP, LMAN1, LMNB1, LRPPRC, LRRC40, LRRC47, LRRC59, LSG1, LSM12, LTN1, LTV1, LUC7L, LUC7L2, LYAR, LYPLA2, MACO1, MACROH2A1, MACROH2A2, MAP4, MAP7, MAP7D2, MAP7D3, MAP9, MAPK1, MAT2A, MAZ, MCCC2, MCM10, MCM5, MCMBP, MCTS1, MDK, MDN1, MEPCE, METTL2B, MFAP1, MGAT2, MICAL1, MIF, MKRN1, MKRN2, MLST8, MMGT1, MORF4L1, MORF4L2, MPG, MRFAP1, MRPL11, MRPL15, MRPL21, MRPL34, MRPL4, MRPL48, MRPL51, MRPL55, MRPS11, MRPS14, MRPS22, MRPS26, MRPS27, MRPS31, MRPS34, MRPS5, MRPS7, MSH2, MTOR, MTREX, MTRFR, MYBBP1A, MYD88, MYH10, MYH9, MYL6, MYO6, NAA10, NAF1, NAP1L1, NAP1L4, NAT10, NCCRP1, NCOA5, NCOR1, NDC1, NDUFA5, NDUFAF4, NDUFB10, NDUFB4, NDUFB7, NEK1, NET1, NFX1, NHP2, NIFK, NKAP, NKAPD1, NOB1, NOC4L, NOL10, NOL7, NOLC1, NOM1, NONO, NOP14, NOP2, NOP56, NOSIP, NPLOC4, NPM1, NSUN2, NT5DC2, NUCLEOLIN, NUDC, NUDT16L1, NUFIP1, NUFIP2, NUMB, NUP153, NUP155, NUSAP1, OPA1, P4HB, PABPC1, PABPC4, PABPC4L, PABPN1, PAICS, PALLD, PARP1, PARS2, PAX6, PCBP1, PCBP2, PCMT1, PDCD2L, PDE12, PEF1, PEG3, PES1, PEX11B, PEX16, PFAS, PFN2, PGAM5, PGLS, PHB2, PHF3, PHF6, PHF8, PIGK, PIGS, PINX1, PKN3, PKP1, PKP2, PLEKHA7, PLK1, PLPBP, PLRG1, PLS3, PLSCR1, PNN, PNO1, PNPLA6, POF1B, POLDIP2, POLDIP3, POLR1D, POLR1F, POLRMT, POP1, PPFIA1, PPIG, PPIH, PPIL2, PPIL4, PPM1G, PPP1CA, PPP2R1A, PPP2R2A, PQBP1, PRC1, PRDX1, PREB, PRKDC, PRMT5, PRP4K, PRPF19, PRPF3, PRPF31, PRPF38A, PRPF38B, PRPF4, PRPF40A, PRPF6, PRPF8, PRRC2A, PRRC2B, PRRC2C, PSIP1, PSMA2, PSMA6, PSMB1, PSMB2, PSMB4, PSMB5, PSMB6, PSMC1, PSMC2, PSMC3, PSMC4, PSMC5, PSMD1, PSMD11, PSMD3, PSMD7, PSMG1, PTBP1, PTDSS1, PTGES3, PTPMT1, PTPN11, PUF60, PUM1, RAB5C, RABL6, RACK1, RAE1, RAN, RANBP1, RARS1, RAVER2, RBBP4, RBBP6, RBBP7, RBFA, RBM14, RBM15, RBM15B, RBM17, RBM22, RBM25, RBM28, RBM42, RBM6, RBMX, RBMX2, RBX1, RCC1, RCC2, RCL1, RCN2, RECQL4, REEP5, RER1, RFC1, RFC2, RFC3, RHBDD3, RIBC2, RIF1, RIOK1, RIOX2, RNF126, RNF138, RNF169, RNF5, RNH1, RNMT, RNPEP, RNPS1, RPL10, RPL10A, RPL11, RPL12, RPL13, RPL14, RPL15, RPL18, RPL18A, RPL19, RPL21, RPL22, RPL22L1, RPL23, RPL23A, RPL27, RPL28, RPL29, RPL30, RPL31, RPL32, RPL34, RPL35, RPL35A, RPL36, RPL37A, RPL38, RPL4, RPL5, RPL6, RPL8, RPL9, RPLP1, RPLP2, RPN1, RPP25L, RPP38, RPS11, RPS12, RPS13, RPS14, RPS15, RPS16, RPS17, RPS18, RPS19, RPS19BP1, RPS20, RPS23, RPS24, RPS25, RPS26, RPS27, RPS28, RPS29, RPS3, RPS3A, RPS4X, RPS5, RPS6, RPS7, RPS8, RPS9, RPUSD3, RRBP1, RRP1, RRP12, RRP1B, RRP36, RRP7A, RSBN1L, RSL1D1, RSRC1, RSRC2, RTCB, RTF2, RTKN, RTN3, RUVBL1, RUVBL2, RWDD2B, S100A9, SACK1H, SAFB, SAFB2, SAP30BP, SART1, SBSN, SCD, SCO2, SDE2, SDHA, SEC13, SEC16A, SEC22B, SEC24C, SEC61B, SEL1L, SENP2, SERPINB12, SF1, SF3A1, SF3A3, SF3B1, SF3B3, SF3B5, SFPQ, SFXN4, SGPL1, SH3GL1, SIAH1, SIRT5, SKP1, SLC16A1, SLC25A1, SLC25A11, SLC25A13, SLC25A17, SLC25A22, SLC25A3, SLC25A33, SLC25A4, SLC25A5, SLC25A6, SLC27A4, SLC30A9, SLC35E1, SLC39A10, SLC39A14, SLC3A2, SLC7A5, SLF2, SLTM, SLU7, SLX9, SMAP1, SMARCA5, SMC4, SMNDC1, SMU1, SNIP1, SNRNP200, SNRPA1, SNRPD2, SNRPD3, SNRPE, SNW1, SNX4, SON, SPINDOC, SPTLC1, SPTY2D1, SRBD1, SREK1IP1, SRP14, SRP68, SRPK1, SRPRB, SRRM1, SRSF1, SRSF10, SRSF7, SSR4, SSRP1, STAU1, STRAP, STUB1, SUPT16H, SURF4, TAF10, TAF15, TAF2, TAF6L, TAGLN2, TARBP1, TARS2, TBL2, TCAF1, TCEAL8, TCEANC2, TCF20, TCF25, TCOF1, TCP1, TECR, TELO2, TFAM, TFB2M, TGM3, THAP11, THEM6, THOC2, THOC3, THRAP3, TIMM13, TIMM23, TIMM29, TIMM50, TK1, TMA16, TMA7, TMCO1, TMED10, TMED3, TMEM165, TMEM201, TMPO, TNPO1, TNRC6A, TOLLIP, TOP1, TOP2A, TOP2B, TPR, TRAFD1, TRAM1, TRIM25, TRIM28, TRIM32, TRIM65, TRIP12, TRIR, TRMT10C, TRMT1L, TSG101, TSNARE1, TSR1, TUBA1C, TUBB4A, TUBB6, TUBB8, TUBGCP4, TUFM, TUT4, TXLNA, TXLNG, TXN, TYK2, U2AF1, U2AF2, U2SURP, UBAP2L, UBE3C, UBL4A, UBR5, UBTF, UPF3B, USF2, USP42, USP7, USP9X, UTP11, UTP14A, UTP15, UTP20, UTP4, VBP1, VDAC1, VDAC2, VEZF1, VRK3, WDCP, WDR33, WFS1, XPO1, XPO5, XPO7, XPOT, XRCC6, XRN2, YBX1, YEATS4, YRDC, YTHDF2, YWHAQ, ZC3H11A, ZC3H13, ZC3H14, ZC3H15, ZC3H4, ZC3HAV1, ZC3HAV1L, ZCCHC17, ZFC3H1, ZFPL1, ZFR, ZGPAT, ZNF146, ZNF24, ZNF281, ZNF326, ZNF503, ZNF593, ZNF638, ZNF664, ZNF696, ZNF706, ZNF740, ZNF771
